Gene lists read by software from the paper's tables and supplementary files (Rummagene). Names were converted to human gene symbols, whatever the organism studied; row order is not kept.

Genes (10): GAPDH, IFI44, IFIH1, IFIT1, IFIT2, IFIT3, IL6, IRF1, RIGI, TNF
Column: v1.xml-Table_1-Primer

Paper: PMC8851717
